Paper: PMC5607780
Gene lists read by software from the paper's tables and supplementary files (Rummagene). Names were converted to human gene symbols, whatever the organism studied; row order is not kept.

Column: v1.xml-Table_1-Gene
Genes (5): CALM1 CASQ2 RYR2 TECRL TRDN

Column: v1.xml-Table_2-Gene
Genes (17): AKAP9 ANK2 CACNA1C CALM1 CALM2 CALM3 CAV3 KCNE1 KCNE2 KCNH2 KCNJ2 KCNJ5 KCNQ1 SCN4B SCN5A SNTA1 TRDN
